Paper: PMC7484324
Gene lists read by software from the paper's tables and supplementary files (Rummagene). Names were converted to human gene symbols, whatever the organism studied; row order is not kept.

Column: v1.xml-Table_1-Receptor; v1.xml-Table_1-Local_Template; v1.xml-Table_3-Unnamed_0; v1.xml-Table_3-Unnamed_1
Genes (6): CHRM4, CXCR4, FFAR1, HRH1, OPRK1, P2RY12
